Gene lists read by software from the paper's tables and supplementary files (Rummagene). Names were converted to human gene symbols, whatever the organism studied; row order is not kept.

Genes (76): ZMYND11, SETD5, MYT1L, CHRNA2, CDK13, ANKRD17, SETD2, ANK3, NLGN3, CTNNB1, CNTNAP2, KIF1A, CUL4B, PPP2R1A, ARHGEF9, MBD5, TUBB3, CHD4, TSPAN7, PTCH1, ZNF711, SLC6A1, MED13L, NPRL3, AFF4, HECW2, SETBP1, KDM5C, ZDHHC9, ANKRD11, MED23, CASR, NEGR1, GRIN2B, CHAMP1, CAMTA1, ASH1L, OPHN1, DEAF1, CACNA1A, DYNC1H1, KMT2A, DYRK1A, CHD8, SYN1, TBX1, TRIP12, CTCF, KCNQ2, DOCK4, PTEN, SPAST, FBXW11, MAGEL2, CNTN4, SLC2A1, HIVEP2, ZBTB18, PLXNA3, ARID1B, GRIK2, CHRNA4, HNRNPU, HEPACAM, SCN2A, WAC, KCNMA1, FOXP1, TBL1XR1, PRICKLE1, BDNF, ADNP, CHRNB2, CACNA1H, KANSL1, DNMT3A
Column: NIHMS1951004-supplement-1.xlsx-All_Variants-Supplemental_Table_1_All_Unique_Variants_Shared_by_Participants; NIHMS1951004-supplement-1.xlsx-All_Variants-Unnamed_1

Paper: PMC10939875
